Paper: PMC9884211
Source: Rummagene, which extracts columns of genes from supplementary tables. Genes are given as human symbols even where the study used another organism, and not in the table's order.

Column: 41598_2023_28743_MOESM1_ESM.docx-5-Community_empirical_graph; 41598_2023_Article_28743.nxml--Community_cross-sample_network; 41598_2023_Article_28743.nxml--Dim
Caption: typically used in other fields (e.g., psychometric network analysis) to assess item redundancies (see **Supplementary material 1, section 2**)  Supplementary Information 1
Genes (6): C2, C3, C4A, C5, C6, C7
